Paper: PMC8749420
Gene lists read by software from the paper's tables and supplementary files (Rummagene). Names were converted to human gene symbols, whatever the organism studied; row order is not kept.

Column: mbio.02785-21-st001.docx-0-Locus
Genes (5): USP7, BRF1, AICDA, ZNF2, KIF23
